Paper: PMC9204030
Gene lists read by software from the paper's tables and supplementary files (Rummagene). Names were converted to human gene symbols, whatever the organism studied; row order is not kept.

Column: fphar-13-884090.nxml--Exosome-related_gene
Caption: Among them, 15 exosome-related genes were significantly linked to OS outcomes of GC patients (**Table 1**)  Prognostic exosome-related genes in GC via the univariate analysisCPCYP11A1RHOABCB5ADCYAP1MRPL4ADRA1BCD82POSTNHTR7CYP19A1DUSP1ABCC9HRNRDOK7
Genes (15): ABCB5, ABCC9, ADCYAP1, ADRA1B, CD82, CP, CYP11A1, CYP19A1, DOK7, DUSP1, HRNR, HTR7, MRPL4, POSTN, RHO

Column: Table2.XLSX-Sheet1-ID
Caption: Click here for additional data file
Genes (671): A2M, ABCA8, ABCC9, ABI3BP, ACKR1, ACTA2, ACTG2, ADA2, ADAM33, ADAMTS1, ADAMTS8, ADAMTSL3, ADAMTSL4, ADCY5, ADGRA2, ADGRD1, ADGRL2, ADH1B, AEBP1, AGT, AGTR1, AHNAK2, AKAP12, AKT3, ALDH1A3, AMOTL1, ANGPTL1, ANGPTL2, ANK2, ANTXR1, AOC3, AOX1, APBB1, APOD, APOE, ARHGEF17, ARHGEF25, ARHGEF26, ARHGEF6, ARL4D, ARMCX1, ARMCX2, ASB2, ASPN, ATP1A2, ATP1B2, ATP2B4, ATP8B2, AXL, BARX1, BCHE, BEX2, BEX3, BEX4, BGN, BHMT2, BICC1, BMERB1, BNC2, BOC, C11orf96, C14orf132, C16orf89, C1QTNF7, C1R, C1S, C3, C3orf70, C4A, C4B, C7, C8orf88, CA9, CACNA1C, CACNA1H, CACNA2D1, CADM3, CALD1, CAND2, CAP2, CAPN6, CARTPT, CASQ2, CAV1, CAVIN1, CAVIN2, CBX6, CCDC69, CCDC8, CCDC80, CCL11, CCL19, CCL20, CCL21, CCN1, CCN2, CCN3, CCR7, CD163, CD22, CD36, CD37, CD48, CD52, CD53, CD79A, CD79B, CDC42EP3, CDH11, CDK14, CDO1, CELF2, CES1, CFH, CFL2, CGNL1, CH25H, CHRD, CHRDL1, CHRDL2, CHRM2, CHRNA3, CILP, CLDN11, CLDN5, CLEC10A, CLIC4, CLIP3, CLIP4, CLMP, CLU, CNN1, CNR1, CNRIP1, CNTN1, CNTNAP1, COL10A1, COL14A1, COL1A2, COL3A1, COL4A4, COL6A2, COL6A3, COL8A1, COL8A2, COLEC12, COMP, COPZ2, CP, CPA3, CPE, CPED1, CPXM2, CR2, CRISPLD1, CRISPLD2, CRLF1, CRYAB, CSF1R, CSF2RB, CST2, CTSF, CTSK, CXCL12, CXCL13, CXCR4, CYBRD1, CYP1B1, CYP7B1, CYRIA, CYS1, DAAM2, DAB2, DACT1, DACT3, DCHS1, DCLK1, DCN, DDR2, DENND5A, DEPP1, DES, DIO2, DIXDC1, DLC1, DMD, DNAAF9, DNAJB5, DOCK2, DPT, DPYSL3, DTNA, DZIP1, ECM2, ECRG4, EDNRA, EFEMP1, EFEMP2, EFS, EHD2, ELN, EMILIN1, EML1, ENPP2, EPB41L3, EPHA3, EPHA7, EVC, EVI2B, EVL, F13A1, FABP3, FABP4, FAM107A, FAM124A, FAM180A, FAM20A, FAM20C, FAP, FAT4, FAXDC2, FBLN1, FBLN2, FBLN5, FBN1, FBXL7, FBXO17, FBXO32, FCER1A, FCMR, FDCSP, FERMT2, FEZ1, FGF10, FGF2, FGF7, FGFR1, FGL2, FHL1, FIBIN, FILIP1, FILIP1L, FLNA, FLNC, FMO2, FMOD, FN1, FNBP1, FNDC1, FOLR2, FOSB, FOXF1, FOXF2, FOXP2, FPR3, FRMD6, FRZB, FSTL1, FSTL3, FXYD6, GABRP, GALNT16, GAS1, GAS7, GASK1A, GASK1B, GEM, GFPT2, GFRA1, GGT5, GHR, GIMAP6, GIMAP7, GLI1, GLI3, GLIPR1, GLIS2, GLT8D2, GNAO1, GNB4, GPBAR1, GPC3, GPC6, GPNMB, GPR183, GPRASP1, GPX3, GREM1, GREM2, GRIK5, GUCY1A1, GUCY1B1, GXYLT2, GYPC, GZMK, HACD4, HAND2, HEG1, HEYL, HIC1, HIF3A, HMCN1, HOPX, HSD11B1, HSPB6, HSPB7, HSPB8, HTRA3, IFI44L, IFIT1, IGFBP4, IGFBP5, IGFBP6, IGFBP7, IGLL5, IKZF1, IL10RA, IL1R1, IL33, INMT, IRAG1, ISLR, ISM1, ITGA11, ITGA5, ITGA7, ITGA9, ITGBL1, ITIH5, ITM2A, ITPR1, JAM2, JAM3, JCHAIN, JPH2, KANK2, KCNE4, KCNJ8, KCNK3, KCNMA1, KCNMB1, KCTD12, KIRREL1, KIT, KLF9, KLHL5, L1CAM, LAMA2, LAMA4, LAYN, LCN2, LDB3, LDOC1, LGI2, LHFPL6, LIFR, LIMS2, LIX1L, LMO3, LMOD1, LPAR1, LRRC32, LRRK2, LRRN4CL, LSAMP, LTBP1, LTBP2, LTBP3, LTF, LUM, LYNX1, MAF, MAFB, MAGEH1, MAMDC2, MAN1C1, MAP1A, MAP1B, MAP6, MAPK10, MATN3, MCC, MDFIC, MEDAG, MEF2C, MEIS1, MEOX2, METTL24, MFAP4, MFAP5, MGP, MMP2, MMP7, MMRN1, MMRN2, MN1, MOXD1, MPDZ, MPEG1, MRAS, MRC1, MRC2, MRGPRF, MS4A1, MS4A4A, MS4A6A, MS4A7, MSRB3, MXRA7, MXRA8, MYH10, MYH11, MYL9, MYLK, MYOC, MYOCD, NCAM1, NCS1, NDN, NEGR1, NEXN, NFASC, NGFR, NHSL2, NIBAN1, NLGN2, NNMT, NPTX1, NPTXR, NR2F1, NR3C1, NRP2, NRXN2, NRXN3, NTN1, OBSL1, OGN, OLFML1, OLFML2B, OLFML3, OMD, P2RY14, PALLD, PALM, PAPLN, PCDH7, PCDHGC3, PCP4L1, PCSK1N, PDE1A, PDE2A, PDE3A, PDE7B, PDGFRA, PDGFRB, PDGFRL, PDK4, PDLIM3, PDLIM4, PDZD4, PDZRN3, PDZRN4, PECAM1, PEG10, PENK, PER1, PGM5, PHLDB2, PI16, PKD2, PLEKHO1, PLIN4, PLN, PLP1, PLSCR4, PLTP, PLXDC2, PLXNC1, PMP22, PNCK, PNMA8A, PODN, POPDC1, POPDC2, PPP1R12B, PPP1R14A, PPP1R1A, PPP1R3C, PRELP, PRICKLE2, PRIMA1, PRKAR2B, PRKCB, PRKD1, PRKG1, PRRX1, PRUNE2, PSD, PTCH2, PTGDS, PTGER3, PTGIS, PTN, PTPRC, PTPRM, PTPRS, PYGM, QKI, RAB23, RAB31, RAB34, RAI2, RASGRP2, RASL12, RASSF2, RASSF8, RBMS1, RBMS3, RBPMS, RBPMS2, RCAN2, RCSD1, RECK, REEP2, RERG, RFTN1, RGMA, RGS2, RGS4, RGS5, RHOJ, RNASE6, RNF150, ROBO1, ROR2, RRAD, RSPO3, RTL5, RTL8B, RUNX1T1, S1PR1, S1PR3, SALL2, SCARA3, SCARA5, SCARF2, SCIMP, SCRG1, SCUBE2, SELENOM, SELENOP, SELL, SELP, SERPINA5, SERPINE2, SERPINF1, SERPING1, SESN3, SETBP1, SFRP1, SFRP2, SFRP4, SGCA, SGCD, SGCE, SHISA3, SHISAL1, SIGLEC1, SIX2, SLC22A17, SLC24A3, SLC2A4, SLC7A2, SLC9A9, SLCO2A1, SLIT2, SLIT3, SMAD9, SMIM10, SMO, SMOC2, SMYD1, SNCG, SNRPN, SOD3, SORBS1, SPARCL1, SPART, SPEG, SPOCK1, SPOCK2, SPON1, SRPX, SSC5D, SSPN, SST, ST6GALNAC5, STMN2, STON1, SULF1, SVEP1, SVIL, SYDE1, SYNC, SYNE1, SYNM, SYNPO2, SYT11, TACR2, TAGLN, TCEAL2, TCEAL7, TCF4, TCF7L1, TCL1A, TGFB1I1, TGFB3, THBS1, THBS2, THBS4, TIMP2, TIMP3, TMEM100, TMEM119, TMEM35A, TMEM47, TMOD1, TMTC1, TNC, TNS1, TNS2, TNXB, TPM2, TPSAB1, TPSB2, TSC22D3, TSHZ3, TSPAN18, TSPAN2, TSPYL5, TTC28, TUBA1A, TUBB6, TUSC3, TWIST2, TYRP1, UCHL1, VCAM1, VCAN, VGLL3, VIP, VPREB3, VSIG4, VSTM2L, VSTM4, WASF3, WDFY4, WIPF1, WNT9A, WWTR1, ZBTB16, ZCCHC24, ZEB1, ZEB2, ZFPM2, ZNF423, ZNF521, ZNF677, ZNF853, ZNF880, ZSCAN18

Column: Table1.XLSX-Sheet1-CDC42
Caption: Click here for additional data file
Genes (117): ABCB1, ABCB11, ABCB5, ABCC9, ADAM10, ADCYAP1, ADH1A, ADRA1B, ALDH9A1, ANAPC1, AP2S1, ARF6, BARD1, BDKRB2, BID, BIRC5, BLZF1, CACNB2, CASC3, CASP7, CCKBR, CD24, CD47, CD82, CDC23, CHEK2, CP, CSTB, CTSB, CUL4A, CXCL13, CYC1, CYP11A1, CYP19A1, DCT, DICER1, DMRT1, DOK1, DOK7, DTX3L, DUSP1, EEF1A1, ELK1, ENPP1, EPCAM, ERBB2, FAM162A, FGF9, FGFR2, FGFR3, FIBP, FRS2, FTH1, FTL, FZD5, GATA4, GPBAR1, GSTP1, GTF2I, HDC, HEXA, HLA-DQA1, HOXC6, HRNR, HTR7, IGF1R, IL1RAP, ITGB1, ITGB7, IVL, KISS1R, KRT14, LDHA, MEF2A, MRPL15, MRPL21, MRPL4, MRPS30, MTDH, NANOG, NEUROD1, NOC2L, PIGR, PIK3R5, PKN2, PLCB4, POLR2K, POSTN, POU4F1, PRPF3, PSMC5, PSMD2, RAB13, RANBP1, RBM10, RHO, RIPK1, RPL26L1, RPL28, RPS10, S1PR2, SDHA, SF3A2, SF3B4, SFN, SNRPA1, TAC1, TGFBR1, TLR5, TPP2, TRIOBP, TRPC5, TSC2, TSG101, TYR, UCHL1, USF1

Column: Table3.XLSX-Sheet1-ID
Caption: Click here for additional data file
Genes (266): A2M, ABCA8, ABCC9, ACTA2, ADAMTS1, ADAMTS8, ADAMTSL3, ADH1B, AEBP1, AGT, AGTR1, AKAP12, AKT3, AMOTL1, ANGPTL2, ANTXR1, APBB1, APOD, ARMCX1, ARMCX2, ASPN, ATP1B2, ATP8B2, AXL, BCHE, BEX4, BGN, BICC1, BNC2, BOC, C7, CACNA2D1, CALD1, CARTPT, CAV1, CCDC8, CCDC80, CD36, CDC42EP3, CDH11, CDO1, CFH, CFL2, CH25H, CHRD, CHRDL1, CLDN11, CLIP3, CLIP4, CNTN1, CNTNAP1, COL10A1, COL14A1, COL1A2, COL3A1, COL6A2, COL8A1, COL8A2, COLEC12, COPZ2, CP, CPA3, CPE, CRISPLD2, CRYAB, CSF1R, CST2, CTSK, CXCR4, CYP1B1, CYP7B1, DAB2, DACT1, DCLK1, DCN, DDR2, DLC1, DNAAF9, DPYSL3, DZIP1, ECM2, EDNRA, EFEMP1, EFEMP2, EFS, EHD2, EPB41L3, F13A1, FABP3, FABP4, FAM20A, FAP, FBLN1, FBLN5, FBN1, FBXL7, FBXO17, FERMT2, FEZ1, FGF10, FGF7, FGFR1, FIBIN, FILIP1L, FMO2, FN1, FNDC1, FOLR2, FOXP2, FRMD6, FSTL1, GAS1, GEM, GFPT2, GFRA1, GGT5, GHR, GLI1, GLI3, GLIPR1, GLIS2, GLT8D2, GNB4, GPC3, GPC6, GPNMB, GPRASP1, GPX3, GREM1, HEG1, HEYL, HMCN1, HSPB8, HTRA3, IFIT1, IGFBP5, IGFBP6, IGFBP7, INMT, ISLR, ITGBL1, JAM3, KCNE4, KCNJ8, KIT, KLF9, LAMA2, LAMA4, LAYN, LPAR1, LRRC32, LUM, MAGEH1, MAP6, MAPK10, MATN3, MCC, MDFIC, MEOX2, MFAP5, MGP, MMP2, MMRN1, MMRN2, MOXD1, MPDZ, MS4A4A, MSRB3, MXRA8, MYL9, NDN, NNMT, NPTX1, NR3C1, NRP2, OGN, OLFML1, OLFML2B, OLFML3, OMD, PCDH7, PDE1A, PDE2A, PDE3A, PDE7B, PDGFRA, PDGFRB, PDGFRL, PDK4, PDLIM3, PECAM1, PEG10, PENK, PHLDB2, PKD2, PLSCR4, PLTP, PLXDC2, PLXNC1, PODN, PPP1R14A, PPP1R1A, PRKD1, PRKG1, PRRX1, PTCH2, PTGER3, PTPRM, QKI, RAB31, RASSF8, RBMS1, RBMS3, RECK, RERG, RGS2, RGS4, RGS5, RHOJ, RNF150, ROR2, RUNX1T1, SALL2, SCUBE2, SELP, SERPINA5, SERPINE2, SERPINF1, SETBP1, SFRP1, SFRP2, SFRP4, SGCE, SLC22A17, SLC7A2, SLC9A9, SLCO2A1, SLIT2, SLIT3, SMO, SNCG, SPARCL1, SPOCK1, SPON1, SRPX, SSPN, STON1, SVEP1, SYDE1, TCEAL7, TCF4, TGFB3, THBS1, THBS2, TIMP2, TMTC1, TSC22D3, TSHZ3, TUBA1A, TUBB6, TUSC3, VCAN, VGLL3, VSTM2L, ZFPM2, ZNF521
